Paper: PMC6878787 (part 2 of 4)
Gene lists read by software from the paper's tables and supplementary files (Rummagene). Names were converted to human gene symbols, whatever the organism studied; row order is not kept.

Column: NIHMS1511995-supplement-5.xlsx-1462_DAZL-enhanced_GO-Unnamed_130
Caption: were significantly enriched for GO terms associated with the extracellular region and plasma membrane (**Data S4**)
Genes (6): CDCA7L, LMBRD2, DAPK2, BOP1, USP24, AP1G1

Column: NIHMS1511995-supplement-5.xlsx-1462_DAZL-enhanced_GO-Unnamed_131
Caption: were significantly enriched for GO terms associated with the extracellular region and plasma membrane (**Data S4**)
Genes (6): NABP1, PIAS2, ECT2, KRTCAP3, XPO4, THOC1

Column: NIHMS1511995-supplement-5.xlsx-1462_DAZL-enhanced_GO-Unnamed_132
Caption: were significantly enriched for GO terms associated with the extracellular region and plasma membrane (**Data S4**)
Genes (6): FBXL6, USP26, JAG2, MCM5, TUT1, DENND2C

Column: NIHMS1511995-supplement-5.xlsx-1462_DAZL-enhanced_GO-Unnamed_133
Caption: were significantly enriched for GO terms associated with the extracellular region and plasma membrane (**Data S4**)
Genes (5): MDH2, SLC7A9, EYA3, MCM6, SCML2

Column: NIHMS1511995-supplement-5.xlsx-1462_DAZL-enhanced_GO-Unnamed_134
Caption: were significantly enriched for GO terms associated with the extracellular region and plasma membrane (**Data S4**)
Genes (6): ACVR2B, NEK3, MOV10, TYK2, DLK2, SPO11

Column: NIHMS1511995-supplement-5.xlsx-1462_DAZL-enhanced_GO-Unnamed_135
Caption: were significantly enriched for GO terms associated with the extracellular region and plasma membrane (**Data S4**)
Genes (5): NEK2, MYT1L, CNOT1, SF3B3, POPDC1

Column: NIHMS1511995-supplement-5.xlsx-1462_DAZL-enhanced_GO-Unnamed_136
Caption: were significantly enriched for GO terms associated with the extracellular region and plasma membrane (**Data S4**)
Genes (6): ALDOC, SBF1, DDX27, UBE2O, NUP50, MTMR3

Column: NIHMS1511995-supplement-5.xlsx-1462_DAZL-enhanced_GO-Unnamed_137
Caption: were significantly enriched for GO terms associated with the extracellular region and plasma membrane (**Data S4**)
Genes (5): NEK1, SLC4A1AP, EYA2, KDM1B, ZPBP2

Column: NIHMS1511995-supplement-5.xlsx-1462_DAZL-enhanced_GO-Unnamed_138
Caption: were significantly enriched for GO terms associated with the extracellular region and plasma membrane (**Data S4**)
Genes (6): XPC, DXO, ANGEL1, WRAP53, TMEM183A, GTF2E1

Column: NIHMS1511995-supplement-5.xlsx-1462_DAZL-enhanced_GO-Unnamed_140
Caption: were significantly enriched for GO terms associated with the extracellular region and plasma membrane (**Data S4**)
Genes (6): DGAT2, BUB1B, PPAT, DAB1, DDX19B, MLC1

Column: NIHMS1511995-supplement-5.xlsx-1462_DAZL-enhanced_GO-Unnamed_141
Caption: were significantly enriched for GO terms associated with the extracellular region and plasma membrane (**Data S4**)
Genes (6): NOC4L, UBE2K, PSME3, DHX16, RIMS3, CYRIB

Column: NIHMS1511995-supplement-5.xlsx-1462_DAZL-enhanced_GO-Unnamed_142
Caption: were significantly enriched for GO terms associated with the extracellular region and plasma membrane (**Data S4**)
Genes (5): QRSL1, MELK, CDNF, KLHL12, DAZL

Column: NIHMS1511995-supplement-5.xlsx-1462_DAZL-enhanced_GO-Unnamed_143
Caption: were significantly enriched for GO terms associated with the extracellular region and plasma membrane (**Data S4**)
Genes (6): ADAD2, PLAA, SMYD4, MTMR9, DDX25, DHPS

Column: NIHMS1511995-supplement-5.xlsx-1462_DAZL-enhanced_GO-Unnamed_144
Caption: were significantly enriched for GO terms associated with the extracellular region and plasma membrane (**Data S4**)
Genes (5): KLHL11, NANOS3, USP34, CDC20, DDX24

Column: NIHMS1511995-supplement-5.xlsx-1462_DAZL-enhanced_GO-Unnamed_146
Caption: were significantly enriched for GO terms associated with the extracellular region and plasma membrane (**Data S4**)
Genes (6): GLIS3, PRELID3B, KRT27, ATP13A3, NBEAL2, SBNO2

Column: NIHMS1511995-supplement-5.xlsx-1462_DAZL-enhanced_GO-Unnamed_147
Caption: were significantly enriched for GO terms associated with the extracellular region and plasma membrane (**Data S4**)
Genes (6): MAL2, NUP160, VRK3, MCAM, UNC5D, PDHX

Column: NIHMS1511995-supplement-5.xlsx-1462_DAZL-enhanced_GO-Unnamed_149
Caption: were significantly enriched for GO terms associated with the extracellular region and plasma membrane (**Data S4**)
Genes (5): USP9X, RAD54L, DND1, FEN1, LHX2

Column: NIHMS1511995-supplement-5.xlsx-1462_DAZL-enhanced_GO-Unnamed_151
Caption: were significantly enriched for GO terms associated with the extracellular region and plasma membrane (**Data S4**)
Genes (5): LRRC40, LHX8, HYOU1, RALGAPB, HAT1

Column: NIHMS1511995-supplement-5.xlsx-1462_DAZL-enhanced_GO-Unnamed_152
Caption: were significantly enriched for GO terms associated with the extracellular region and plasma membrane (**Data S4**)
Genes (5): FAM187B, WDHD1, DCTPP1, HCFC1, LRRC42

Column: NIHMS1511995-supplement-5.xlsx-1462_DAZL-enhanced_GO-Unnamed_153
Caption: were significantly enriched for GO terms associated with the extracellular region and plasma membrane (**Data S4**)
Genes (5): FBXO9, DROSHA, PRKDC, AIMP2, LAMA5

Column: NIHMS1511995-supplement-5.xlsx-1462_DAZL-enhanced_GO-Unnamed_154
Caption: were significantly enriched for GO terms associated with the extracellular region and plasma membrane (**Data S4**)
Genes (6): BLNK, LRRIQ4, HCFC2, PPHLN1, CSRNP2, RIOX2

Column: NIHMS1511995-supplement-5.xlsx-1462_DAZL-enhanced_GO-Unnamed_155
Caption: were significantly enriched for GO terms associated with the extracellular region and plasma membrane (**Data S4**)
Genes (6): PDK3, LAD1, UTP20, HIP1, CEP55, DDHD1

Column: NIHMS1511995-supplement-5.xlsx-1462_DAZL-enhanced_GO-Unnamed_156
Caption: were significantly enriched for GO terms associated with the extracellular region and plasma membrane (**Data S4**)
Genes (6): SPTLC2, CTAG2, CS, CNKSR2, TDRD12, SNRNP25

Column: NIHMS1511995-supplement-5.xlsx-1462_DAZL-enhanced_GO-Unnamed_157
Caption: were significantly enriched for GO terms associated with the extracellular region and plasma membrane (**Data S4**)
Genes (6): NUDT5, ATRN, CNKSR1, CENPA, ABCF2, RPA1

Column: NIHMS1511995-supplement-5.xlsx-1462_DAZL-enhanced_GO-Unnamed_158
Caption: were significantly enriched for GO terms associated with the extracellular region and plasma membrane (**Data S4**)
Genes (6): CECR2, STRADA, AP1B1, SYN2, MSTO1, PATL2

Column: NIHMS1511995-supplement-5.xlsx-1462_DAZL-enhanced_GO-Unnamed_159
Caption: were significantly enriched for GO terms associated with the extracellular region and plasma membrane (**Data S4**)
Genes (5): UTP18, STAB2, KLF8, GRHL3, RPA2

Column: NIHMS1511995-supplement-5.xlsx-1462_DAZL-enhanced_GO-Unnamed_160
Caption: were significantly enriched for GO terms associated with the extracellular region and plasma membrane (**Data S4**)
Genes (6): ANKHD1, POU3F1, PISD, NPTX1, PLB1, COPS6

Column: NIHMS1511995-supplement-5.xlsx-1462_DAZL-enhanced_GO-Unnamed_161
Caption: were significantly enriched for GO terms associated with the extracellular region and plasma membrane (**Data S4**)
Genes (6): UCK2, EIF1AD, LRRC47, HIP1R, ACTN2, MROH1

Column: NIHMS1511995-supplement-5.xlsx-1462_DAZL-enhanced_GO-Unnamed_162
Caption: were significantly enriched for GO terms associated with the extracellular region and plasma membrane (**Data S4**)
Genes (6): SF3A1, ARHGAP44, AP1AR, RTCA, TINF2, WEE1

Column: NIHMS1511995-supplement-5.xlsx-1462_DAZL-enhanced_GO-Unnamed_163
Caption: were significantly enriched for GO terms associated with the extracellular region and plasma membrane (**Data S4**)
Genes (6): HNRNPU, SF3A3, TNPO1, HINFP, FBXO2, WASF1

Column: NIHMS1511995-supplement-5.xlsx-1462_DAZL-enhanced_GO-Unnamed_164
Caption: were significantly enriched for GO terms associated with the extracellular region and plasma membrane (**Data S4**)
Genes (5): NEFH, DDX39A, APEX1, FSD1, DDX1

Column: NIHMS1511995-supplement-5.xlsx-1462_DAZL-enhanced_GO-Unnamed_165
Caption: were significantly enriched for GO terms associated with the extracellular region and plasma membrane (**Data S4**)
Genes (5): UAP1L1, TLCD3A, COPG2, TMEM87B, JADE1

Column: NIHMS1511995-supplement-5.xlsx-1462_DAZL-enhanced_GO-Unnamed_166
Caption: were significantly enriched for GO terms associated with the extracellular region and plasma membrane (**Data S4**)
Genes (6): MSH6, TFRC, PIK3R3, MTFR1, WBP2NL, OXSR1

Column: NIHMS1511995-supplement-5.xlsx-1462_DAZL-enhanced_GO-Unnamed_167
Caption: were significantly enriched for GO terms associated with the extracellular region and plasma membrane (**Data S4**)
Genes (6): ERG, DDX4, CDT1, ERCC3, PHF13, SGSM3

Column: NIHMS1511995-supplement-5.xlsx-1462_DAZL-enhanced_GO-Unnamed_168
Caption: were significantly enriched for GO terms associated with the extracellular region and plasma membrane (**Data S4**)
Genes (6): MAGEA10, MSH2, ZBTB44, POLDIP3, GPR50, ZYG11B

Column: NIHMS1511995-supplement-5.xlsx-1462_DAZL-enhanced_GO-Unnamed_169
Caption: were significantly enriched for GO terms associated with the extracellular region and plasma membrane (**Data S4**)
Genes (6): ASH2L, NDUFA9, PPA1, GEMIN4, JADE3, DDX31

Column: NIHMS1511995-supplement-5.xlsx-1462_DAZL-enhanced_GO-Unnamed_170
Caption: were significantly enriched for GO terms associated with the extracellular region and plasma membrane (**Data S4**)
Genes (5): BNC1, DTX2, NOP14, TRMT6, NGB

Column: NIHMS1511995-supplement-5.xlsx-1462_DAZL-enhanced_GO-Unnamed_172
Caption: were significantly enriched for GO terms associated with the extracellular region and plasma membrane (**Data S4**)
Genes (6): APC, LRP8, SEMA6B, LRPPRC, ALOX12B, KIF18A

Column: NIHMS1511995-supplement-5.xlsx-1462_DAZL-enhanced_GO-Unnamed_173
Caption: were significantly enriched for GO terms associated with the extracellular region and plasma membrane (**Data S4**)
Genes (6): FRMPD1, PARG, METTL13, KAT2A, NETO2, ZMYND19

Column: NIHMS1511995-supplement-5.xlsx-1462_DAZL-enhanced_GO-Unnamed_174
Caption: were significantly enriched for GO terms associated with the extracellular region and plasma membrane (**Data S4**)
Genes (6): CCT5, CAMTA1, DOCK11, NUP153, DUSP9, KIF18B

Column: NIHMS1511995-supplement-5.xlsx-1462_DAZL-enhanced_GO-Unnamed_175
Caption: were significantly enriched for GO terms associated with the extracellular region and plasma membrane (**Data S4**)
Genes (5): TOP2A, CENPF, PSAT1, KBTBD13, TCP1

Column: NIHMS1511995-supplement-5.xlsx-1462_DAZL-enhanced_GO-Unnamed_176
Caption: were significantly enriched for GO terms associated with the extracellular region and plasma membrane (**Data S4**)
Genes (6): ZFYVE1, PTCD3, USP42, CENPE, TAF9, L3MBTL2

Column: NIHMS1511995-supplement-5.xlsx-1462_DAZL-enhanced_GO-Unnamed_177
Caption: were significantly enriched for GO terms associated with the extracellular region and plasma membrane (**Data S4**)
Genes (6): NOP16, MTSS1, AMPD2, TONSL, DDX41, TOMM34

Column: NIHMS1511995-supplement-5.xlsx-1462_DAZL-enhanced_GO-Unnamed_178
Caption: were significantly enriched for GO terms associated with the extracellular region and plasma membrane (**Data S4**)
Genes (5): PRC1, UBE4B, CPAP, CCT8, ZCCHC12

Column: NIHMS1511995-supplement-5.xlsx-1462_DAZL-enhanced_GO-Unnamed_179
Caption: were significantly enriched for GO terms associated with the extracellular region and plasma membrane (**Data S4**)
Genes (5): TFIP11, NAA38, XPOT, ATXN7L2, TMEM169

Column: NIHMS1511995-supplement-5.xlsx-1462_DAZL-enhanced_GO-Unnamed_180
Caption: were significantly enriched for GO terms associated with the extracellular region and plasma membrane (**Data S4**)
Genes (5): GRIK3, TAF2, SLC17A7, RBM44, METTL16

Column: NIHMS1511995-supplement-5.xlsx-1462_DAZL-enhanced_GO-Unnamed_181
Caption: were significantly enriched for GO terms associated with the extracellular region and plasma membrane (**Data S4**)
Genes (6): TAF1, SNAPC1, DBF4, DIS3, RPP40, NUP155

Column: NIHMS1511995-supplement-5.xlsx-1462_DAZL-enhanced_GO-Unnamed_182
Caption: were significantly enriched for GO terms associated with the extracellular region and plasma membrane (**Data S4**)
Genes (5): PASK, RBM46, RNF44, KCNJ15, SMCHD1

Column: NIHMS1511995-supplement-5.xlsx-1462_DAZL-enhanced_GO-Unnamed_183
Caption: were significantly enriched for GO terms associated with the extracellular region and plasma membrane (**Data S4**)
Genes (6): HERC3, PSMG1, RPAP1, KNTC1, CLSPN, BRINP2

Column: NIHMS1511995-supplement-5.xlsx-1462_DAZL-enhanced_GO-Unnamed_184
Caption: were significantly enriched for GO terms associated with the extracellular region and plasma membrane (**Data S4**)
Genes (5): TAF6, NUP62CL, TDP2, POLR1C, JPH3

Column: NIHMS1511995-supplement-5.xlsx-1462_DAZL-enhanced_GO-Unnamed_185
Caption: were significantly enriched for GO terms associated with the extracellular region and plasma membrane (**Data S4**)
Genes (6): GPAT2, BANK1, HERC2, SMG5, TDP1, COX11

Column: NIHMS1511995-supplement-5.xlsx-1462_DAZL-enhanced_GO-Unnamed_188
Caption: were significantly enriched for GO terms associated with the extracellular region and plasma membrane (**Data S4**)
Genes (5): PRR23A, CDS1, TAS1R1, ALS2, DOCK9

Column: NIHMS1511995-supplement-5.xlsx-1462_DAZL-enhanced_GO-Unnamed_189
Caption: were significantly enriched for GO terms associated with the extracellular region and plasma membrane (**Data S4**)
Genes (5): GJA3, NOC2L, HCCS, WAPL, EED

Column: NIHMS1511995-supplement-5.xlsx-1462_DAZL-enhanced_GO-Unnamed_190
Caption: were significantly enriched for GO terms associated with the extracellular region and plasma membrane (**Data S4**)
Genes (5): PLEKHM1, CHRDL2, SUV39H1, MBTD1, PMS2

Column: NIHMS1511995-supplement-5.xlsx-1462_DAZL-enhanced_GO-Unnamed_191
Caption: were significantly enriched for GO terms associated with the extracellular region and plasma membrane (**Data S4**)
Genes (5): SMG1, CHMP1A, TUBG1, DIP2B, SURF6

Column: NIHMS1511995-supplement-5.xlsx-1462_DAZL-enhanced_GO-Unnamed_192
Caption: were significantly enriched for GO terms associated with the extracellular region and plasma membrane (**Data S4**)
Genes (5): FBXO21, PGD, ARID3B, PTBP3, HIF1AN

Column: NIHMS1511995-supplement-5.xlsx-1462_DAZL-enhanced_GO-Unnamed_193
Caption: were significantly enriched for GO terms associated with the extracellular region and plasma membrane (**Data S4**)
Genes (5): NOL10, XRCC6, NSD2, RRP1B, DNAJC2

Column: NIHMS1511995-supplement-5.xlsx-1462_DAZL-enhanced_GO-Unnamed_194
Caption: were significantly enriched for GO terms associated with the extracellular region and plasma membrane (**Data S4**)
Genes (5): TOP3A, IMP4, INTS1, THUMPD3, FANCI

Column: NIHMS1511995-supplement-5.xlsx-1462_DAZL-enhanced_GO-Unnamed_197
Caption: were significantly enriched for GO terms associated with the extracellular region and plasma membrane (**Data S4**)
Genes (5): DOCK5, RPL39L, RBM38, CIAPIN1, MCM3AP

Column: NIHMS1511995-supplement-5.xlsx-1462_DAZL-enhanced_GO-Unnamed_200
Caption: were significantly enriched for GO terms associated with the extracellular region and plasma membrane (**Data S4**)
Genes (5): SUV39H2, WDR75, FMR1NB, SLC27A2, PDXP

Column: NIHMS1511995-supplement-5.xlsx-1462_DAZL-enhanced_GO-Unnamed_202
Caption: were significantly enriched for GO terms associated with the extracellular region and plasma membrane (**Data S4**)
Genes (5): TOPBP1, CCNH, CDCA7, PMPCA, PLK4

Column: NIHMS1511995-supplement-5.xlsx-1462_DAZL-enhanced_GO-Unnamed_203
Caption: were significantly enriched for GO terms associated with the extracellular region and plasma membrane (**Data S4**)
Genes (5): SPECC1, XRRA1, NAA11, MED1, DDX56

Column: NIHMS1511995-supplement-5.xlsx-1462_DAZL-enhanced_GO-Unnamed_204
Caption: were significantly enriched for GO terms associated with the extracellular region and plasma membrane (**Data S4**)
Genes (5): USP7, NIP7, SLC7A3, RNASEH2A, INTS4

Column: NIHMS1511995-supplement-5.xlsx-1462_DAZL-enhanced_GO-Unnamed_205
Caption: were significantly enriched for GO terms associated with the extracellular region and plasma membrane (**Data S4**)
Genes (5): INTS7, ARMC8, POLR2G, CCNF, TACC3

Column: NIHMS1511995-supplement-5.xlsx-1462_DAZL-enhanced_GO-Unnamed_206
Caption: were significantly enriched for GO terms associated with the extracellular region and plasma membrane (**Data S4**)
Genes (5): ASCL2, CDC42SE2, WDR77, SHROOM3, MORC1

Column: NIHMS1511995-supplement-5.xlsx-1462_DAZL-enhanced_GO-Unnamed_207
Caption: were significantly enriched for GO terms associated with the extracellular region and plasma membrane (**Data S4**)
Genes (5): CCDC6, CAB39L, PLK1, PHTF2, FOXR1

Column: NIHMS1511995-supplement-5.xlsx-1462_DAZL-enhanced_GO-Unnamed_208
Caption: were significantly enriched for GO terms associated with the extracellular region and plasma membrane (**Data S4**)
Genes (5): INTS6, RAD50, ARRB2, PDE7A, POLR2E

Column: NIHMS1511995-supplement-5.xlsx-1462_DAZL-enhanced_GO-Unnamed_209
Caption: were significantly enriched for GO terms associated with the extracellular region and plasma membrane (**Data S4**)
Genes (5): GTF2F1, PLS1, RAD51, USP3, SYCP3

Column: NIHMS1511995-supplement-5.xlsx-1462_DAZL-enhanced_GO-Unnamed_210
Caption: were significantly enriched for GO terms associated with the extracellular region and plasma membrane (**Data S4**)
Genes (5): TCFL5, NDUFV1, CDCA2, AMIGO1, TSLIG3A

Column: NIHMS1511995-supplement-5.xlsx-1462_DAZL-enhanced_GO-Unnamed_211
Caption: were significantly enriched for GO terms associated with the extracellular region and plasma membrane (**Data S4**)
Genes (5): POLD1, TIMELESS, RAB11FIP4, LSM4, UNG

Column: NIHMS1511995-supplement-5.xlsx-1462_DAZL-enhanced_GO-Unnamed_213
Caption: were significantly enriched for GO terms associated with the extracellular region and plasma membrane (**Data S4**)
Genes (5): GAREM2, ATP9A, LSM2, SENP3, TSC2

Column: NIHMS1511995-supplement-5.xlsx-1462_DAZL-enhanced_GO-Unnamed_215
Caption: were significantly enriched for GO terms associated with the extracellular region and plasma membrane (**Data S4**)
Genes (5): RNF138, MYH14, GCGR, ENTR1, CDCA5

Column: NIHMS1511995-supplement-5.xlsx-1462_DAZL-enhanced_GO-Unnamed_216
Caption: were significantly enriched for GO terms associated with the extracellular region and plasma membrane (**Data S4**)
Genes (5): CCNA2, FARSB, DNTTIP2, BMS1, NOMO1

Column: NIHMS1511995-supplement-5.xlsx-1462_DAZL-enhanced_GO-Unnamed_218
Caption: were significantly enriched for GO terms associated with the extracellular region and plasma membrane (**Data S4**)
Genes (5): CACNA1B, TENT5B, SAXO4, FBXO15, FARSA

Column: NIHMS1511995-supplement-5.xlsx-1462_DAZL-enhanced_GO-Unnamed_219
Caption: were significantly enriched for GO terms associated with the extracellular region and plasma membrane (**Data S4**)
Genes (5): SEMA4D, POLR2A, SMARCA4, DDX51, PTPRF

Column: NIHMS1511995-supplement-5.xlsx-1462_DAZL-enhanced_GO-Unnamed_223
Caption: were significantly enriched for GO terms associated with the extracellular region and plasma membrane (**Data S4**)
Genes (5): PPFIA1, GATAD2A, ELAC2, DICER1, CCDC136

Column: NIHMS1511995-supplement-5.xlsx-1462_DAZL-enhanced_GO-Unnamed_225
Caption: were significantly enriched for GO terms associated with the extracellular region and plasma membrane (**Data S4**)
Genes (5): BCAS3, PPIL1, KLC4, MOV10L1, WDR90

Column: NIHMS1511995-supplement-5.xlsx-1462_DAZL-enhanced_GO-Unnamed_227
Caption: were significantly enriched for GO terms associated with the extracellular region and plasma membrane (**Data S4**)
Genes (5): ERGIC2, KLC3, POLR3G, RHOV, STIP1

Column: NIHMS1511995-supplement-5.xlsx-1462_DAZL-enhanced_GO-Unnamed_228
Caption: were significantly enriched for GO terms associated with the extracellular region and plasma membrane (**Data S4**)
Genes (5): ABCA2, KIT, TMEM232, AAAS, POLR3H

Column: NIHMS1511995-supplement-5.xlsx-1462_DAZL-enhanced_GO-Unnamed_231
Caption: were significantly enriched for GO terms associated with the extracellular region and plasma membrane (**Data S4**)
Genes (5): DCAF13, CXXC1, PLIN5, SPSB3, YME1L1

Column: NIHMS1511995-supplement-5.xlsx-1462_DAZL-enhanced_GO-Unnamed_232
Caption: were significantly enriched for GO terms associated with the extracellular region and plasma membrane (**Data S4**)
Genes (5): SFT2D2, NASP, RPS11, HMOX2, ISYNA1

Column: NIHMS1511995-supplement-5.xlsx-1462_DAZL-enhanced_GO-Unnamed_233
Caption: were significantly enriched for GO terms associated with the extracellular region and plasma membrane (**Data S4**)
Genes (5): ZNHIT6, GMNN, CDC45, PTK2, FAM117B

Column: NIHMS1511995-supplement-5.xlsx-1462_DAZL-enhanced_GO-Unnamed_235
Caption: were significantly enriched for GO terms associated with the extracellular region and plasma membrane (**Data S4**)
Genes (5): SNF8, DMAC2, GTF2A1, TOE1, MAPK10

Column: NIHMS1511995-supplement-5.xlsx-1462_DAZL-enhanced_GO-Unnamed_236
Caption: were significantly enriched for GO terms associated with the extracellular region and plasma membrane (**Data S4**)
Genes (5): MAGEA8, TCERG1L, ITPR3, FBXO47, MORC3

Column: NIHMS1511995-supplement-5.xlsx-1462_DAZL-enhanced_GO-Unnamed_237
Caption: were significantly enriched for GO terms associated with the extracellular region and plasma membrane (**Data S4**)
Genes (5): PNLDC1, FRMD8, DBNDD2, PALB2, NCAPG

Column: NIHMS1511995-supplement-5.xlsx-1462_DAZL-enhanced_GO-Unnamed_240
Caption: were significantly enriched for GO terms associated with the extracellular region and plasma membrane (**Data S4**)
Genes (5): HELLS, CCDC92, BAZ2A, CAPRIN2, CDK5RAP2

Column: NIHMS1511995-supplement-5.xlsx-1462_DAZL-enhanced_GO-Unnamed_241
Caption: were significantly enriched for GO terms associated with the extracellular region and plasma membrane (**Data S4**)
Genes (5): TJP1, DNAJA2, LRWD1, RHPN2, MYO5C

Column: NIHMS1511995-supplement-5.xlsx-1462_DAZL-enhanced_GO-Unnamed_242
Caption: were significantly enriched for GO terms associated with the extracellular region and plasma membrane (**Data S4**)
Genes (5): ACP6, FABP9, RRP12, DLG1, SUGP1

Column: NIHMS1511995-supplement-5.xlsx-1462_DAZL-enhanced_GO-Unnamed_245
Caption: were significantly enriched for GO terms associated with the extracellular region and plasma membrane (**Data S4**)
Genes (5): PPP1R7, TRPM8, SNAI3, RBFA, BRIP1

Column: NIHMS1511995-supplement-5.xlsx-1462_DAZL-enhanced_GO-Unnamed_250
Caption: were significantly enriched for GO terms associated with the extracellular region and plasma membrane (**Data S4**)
Genes (5): NAA35, EPS15, BANP, AP2A1, PHF21B

Column: NIHMS1511995-supplement-5.xlsx-1462_DAZL-enhanced_GO-Unnamed_252
Caption: were significantly enriched for GO terms associated with the extracellular region and plasma membrane (**Data S4**)
Genes (5): NPHP4, ABCC4, RB1, FREM2, EEF1E1

Column: NIHMS1511995-supplement-5.xlsx-1584_DAZL-repressed_GO-Unnamed_5
Caption: were significantly enriched for GO terms associated with the extracellular region and plasma membrane (**Data S4**)
Genes (6): RAB40B, EGFR, GOLM1, NID2, TMLHE, WLS

Column: NIHMS1511995-supplement-5.xlsx-1584_DAZL-repressed_GO-Unnamed_6
Caption: were significantly enriched for GO terms associated with the extracellular region and plasma membrane (**Data S4**)
Genes (7): PRICKLE2, KANSL1L, TMEM204, ZFP36, CALU, PCDHGB2, VNN1

Column: NIHMS1511995-supplement-5.xlsx-1584_DAZL-repressed_GO-Unnamed_9
Caption: were significantly enriched for GO terms associated with the extracellular region and plasma membrane (**Data S4**)
Genes (7): TBATA, ICOSLG, KCTD12, SMTN, ACTN1, BCOR, COL25A1

Column: NIHMS1511995-supplement-5.xlsx-1584_DAZL-repressed_GO-Unnamed_10
Caption: were significantly enriched for GO terms associated with the extracellular region and plasma membrane (**Data S4**)
Genes (6): TLN1, BGN, HAGHL, GATM, RASSF2, LHX9

Column: NIHMS1511995-supplement-5.xlsx-1584_DAZL-repressed_GO-Unnamed_11
Caption: were significantly enriched for GO terms associated with the extracellular region and plasma membrane (**Data S4**)
Genes (7): GEM, TACR3, TCF23, SSR4, KLHL5, P3H2, JUNB

Column: NIHMS1511995-supplement-5.xlsx-1584_DAZL-repressed_GO-Unnamed_12
Caption: were significantly enriched for GO terms associated with the extracellular region and plasma membrane (**Data S4**)
Genes (7): CMTM3, GSTP1, MFAP2, KLF6, EGFLAM, HAO2, LGR4

Column: NIHMS1511995-supplement-5.xlsx-1584_DAZL-repressed_GO-Unnamed_13
Caption: were significantly enriched for GO terms associated with the extracellular region and plasma membrane (**Data S4**)
Genes (6): MFAP4, TAGLN, SSR2, HPCAL1, SEMA4C, TPP1

Column: NIHMS1511995-supplement-5.xlsx-1584_DAZL-repressed_GO-Unnamed_14
Caption: were significantly enriched for GO terms associated with the extracellular region and plasma membrane (**Data S4**)
Genes (5): MFAP5, GFRA2, CAVIN1, SCD5, PEG3

Column: NIHMS1511995-supplement-5.xlsx-1584_DAZL-repressed_GO-Unnamed_15
Caption: were significantly enriched for GO terms associated with the extracellular region and plasma membrane (**Data S4**)
Genes (8): CALCRL, RTN4RL1, PALM2AKAP2, SSR3, XDH, SEMA4A, JUN, RHBDF1

Column: NIHMS1511995-supplement-5.xlsx-1584_DAZL-repressed_GO-Unnamed_16
Caption: were significantly enriched for GO terms associated with the extracellular region and plasma membrane (**Data S4**)
Genes (6): LUM, SELENON, NR5A1, PAM, SERP1, PPP1R14A

Column: NIHMS1511995-supplement-5.xlsx-1584_DAZL-repressed_GO-Unnamed_17
Caption: were significantly enriched for GO terms associated with the extracellular region and plasma membrane (**Data S4**)
Genes (8): MRAS, HS6ST2, NCKAP1, TFPI, CALD1, CTSZ, ASPN, CXCL1

Column: NIHMS1511995-supplement-5.xlsx-1584_DAZL-repressed_GO-Unnamed_18
Caption: were significantly enriched for GO terms associated with the extracellular region and plasma membrane (**Data S4**)
Genes (7): NKAIN4, ROR1, RNASEL, PARD3, ARHGEF40, RSU1, EPHA3

Column: NIHMS1511995-supplement-5.xlsx-1584_DAZL-repressed_GO-Unnamed_19
Caption: were significantly enriched for GO terms associated with the extracellular region and plasma membrane (**Data S4**)
Genes (7): ECHS1, EPHA4, HSD11B2, LIMS1, CTPS2, RNASEK, MPP1

Column: NIHMS1511995-supplement-5.xlsx-1584_DAZL-repressed_GO-Unnamed_20
Caption: were significantly enriched for GO terms associated with the extracellular region and plasma membrane (**Data S4**)
Genes (8): TSPAN6, COL3A1, PLA2G4A, DYNLT3, NFIX, LAMB1, ROR2, CX3CL1

Column: NIHMS1511995-supplement-5.xlsx-1584_DAZL-repressed_GO-Unnamed_21
Caption: were significantly enriched for GO terms associated with the extracellular region and plasma membrane (**Data S4**)
Genes (8): HSD17B10, CCDC107, DOCK1, SLC7A8, RUNX1T1, GPM6B, ATP2A3, PCDHGC3

Column: NIHMS1511995-supplement-5.xlsx-1584_DAZL-repressed_GO-Unnamed_22
Caption: were significantly enriched for GO terms associated with the extracellular region and plasma membrane (**Data S4**)
Genes (8): JUND, SCARF2, TSPAN7, ETS2, SREK1IP1, ZFP36L1, CYP1B1, LDB2

Column: NIHMS1511995-supplement-5.xlsx-1584_DAZL-repressed_GO-Unnamed_23
Caption: were significantly enriched for GO terms associated with the extracellular region and plasma membrane (**Data S4**)
Genes (8): INHA, NTRK1, CPZ, ARHGEF25, OSGIN1, ECI2, LYSMD2, ZFP36L2
